Paper: PMC4032935
Gene lists read by software from the paper's tables and supplementary files (Rummagene). Names were converted to human gene symbols, whatever the organism studied; row order is not kept.

Column: fimmu-05-00205.nxml--Markers
Caption: have been shown to be positive for mesenchymal stem cell markers including CD9, CD29, CD**1**  Comparison of the different immunophenotypic profile of MenSCsCD14CD34CD38CD45CD133STRO-1SSEA-4NanogCD9CD29CD73CD41aCD44CD90CD105OCT-4CXCR4CD166CD49fMHC IMHC IILINCD117 (c-kit)CD13CD54CD55CD31CD50CD106Vimentin
Genes (19): ALCAM, ANPEP, CD14, CD34, CD38, CD44, CD55, CD9, CXCR4, ICAM1, ICAM3, ITGA6, ITGB1, NT5E, PECAM1, PROM1, PTPRC, THY1, VCAM1
